Gene lists read by software from the paper's tables and supplementary files (Rummagene). Names were converted to human gene symbols, whatever the organism studied; row order is not kept.

Genes (11): CEL, KLF11, BLK, ABCC8, GCK, PDX1, NEUROD1, PAX4, KCNJ11, INS, APPL1
Column: dmso-12-1047.nxml--MODY_gene
Caption: 1 (APPL1).11,12 The causative genes for MODY and their medical conditions are shown in **Table 1**  The causative genes for maturity-onset diabetes of the young (MODY) and medical conditions associated with each MODY subtypeHNF4αGCKHNF1αPDX1HNF1βNEUROD1KLF11CELPAX4INSBLKABCC8KCNJ11APPL1

Paper: PMC6625604
